Source: Rummagene, which extracts columns of genes from supplementary tables. Genes are given as human symbols even where the study used another organism, and not in the table's order.

Genes (726): ABI1, ABI3BP, ABTB2, ACAP2, ACSL1, ACVR2A, ACVR2B, ADAM11, ADAMTS1, ADAMTS18, ADAMTS5, ADAMTSL1, ADARB1, ADCY9, ADGRB3, ADM, ADO, AFF1, AFTPH, AGFG1, AGO4, AKAP6, AKAP7, AKIRIN1, AKT3, ANAPC16, ANKFY1, ANKRD13C, ANKRD50, ANO1, AP1G1, AP1S3, ARF6, ARFGEF2, ARFGEF3, ARHGEF3, ARHGEF7, ARL5A, ARNT2, ARRDC3, ARRDC4, ARSJ, ATG5, ATM, ATP11C, ATP1B1, ATP2A2, ATP2B1, ATP2B2, ATP8A1, ATP8B1, ATXN1, ATXN3, B4GALT1, BACH2, BAG4, BAIAP2, BAZ2A, BAZ2B, BCL2, BCL2L11, BCLAF1, BDNF, BEND3, BHLHE40, BIRC6, BLOC1S6, BPTF, BRAP, BRD1, BRWD1, BTBD3, C2CD5, C2orf69, C3orf62, C6orf62, C6orf89, CA5B, CACNA2D2, CALCR, CALM1, CAMK2G, CAMSAP1, CAPRIN1, CAPRIN2, CARD11, CARM1, CASP10, CBFA2T3, CBLB, CBLL1, CBX4, CBX7, CCAR1, CCDC117, CCDC6, CCDC85A, CCN1, CCNG1, CCNJ, CCNK, CD2AP, CD4, CD69, CDC14B, CDC42BPA, CDC73, CDH13, CDK8, CDKL2, CDKN1B, CDKN2AIP, CDON, CDX2, CDYL, CHD7, CHD9, CHIC1, CLASP1, CLIP1, CLVS1, CNKSR3, CNNM2, CNOT2, CNOT6L, CNR1, CNTN4, CNTNAP2, COL16A1, COPS2, CPD, CPEB4, CPNE2, CPSF6, CREB1, CREBRF, CREBZF, CRIM1, CSNK1G1, CSNK1G3, CTDSPL, CTNND1, CTTNBP2NL, CUL3, CUL5, DAZAP2, DCBLD2, DCLK1, DDIT4, DDX3X, DDX3Y, DEK, DEPTOR, DERL1, DHX57, DIP2B, DIP2C, DLGAP2, DMXL2, DNAJA4, DNAJC13, DNAJC21, DOCK10, DOCK4, DOCK7, DORIP1, DPYSL2, DRD3, DUSP5, DUSP6, DYNC1LI2, E2F5, E2F7, EED, EEIG1, EGR1, EGR3, EIF4A2, ELAVL2, ELAVL4, EMSY, EN1, EN2, ENPP1, ENTPD6, EPB41L4B, EPC2, EPHA4, EPS15, ERI1, ESM1, ESR1, ETNK1, ETS1, ETV6, EVI2A, FAM135A, FAM13B, FAM3C, FAT3, FBXO11, FBXO33, FBXO34, FHIP1B, FIGN, FKBP1A, FLT1, FNBP4, FNDC3A, FNDC3B, FOS, FOXK1, FOXP1, FRYL, G3BP2, GABRA1, GALNT16, GAPVD1, GATA6, GCC2, GDA, GHITM, GID4, GIGYF1, GLS, GNB4, GNG2, GOLGA1, GPBP1, GPD1L, GPD2, GPI, GPR137C, GPSM1, GRB10, GREM1, GRIA2, GRIK2, GRK2, GRM1, GRM5, GSE1, GSKIP, HAND2, HAUS3, HCN1, HDIP1, HECA, HEMGN, HEPHL1, HEY2, HIC2, HIPK2, HLF, HMGB2, HOXA1, HOXA11, HOXC8, HOXD1, HRAS, HSP90B1, HYOU1, IGF2BP2, IGSF11, IL1A, IL2, ILF3, INO80, INPP5A, INPP5E, IPO5, IPO8, IRS2, ITGA3, ITGB8, ITSN1, JADE2, JARID2, JAZF1, KALRN, KANK1, KAT2B, KATNBL1, KCNH8, KCNK10, KCNMA1, KCNQ5, KCTD10, KDM5A, KIAA1549L, KIF3B, KITLG, KLF15, KLF3, KLF6, KLHL2, KLHL29, KLHL42, KLHL5, KMT2C, KPNA1, KPNA4, KPNB1, KRABD4, KRAS, LARP4, LBR, LCLAT1, LCOR, LCORL, LEMD3, LGALSL, LGI2, LIF, LIN28A, LIN28B, LIN7C, LMBRD2, LMO1, LMO3, LNPK, LONRF1, LPCAT1, LPP, LRBA, LRP12, LRRC32, LRRC8D, LRRN1, LYRM1, MAGOHB, MAMDC2, MAP1A, MAP1B, MAP2K1, MAP3K3, MAPK1, MAPK1IP1L, MAPT, MARK1, MAT2A, MB21D2, MBLAC2, MBNL1, MBNL2, MBOAT1, MBOAT2, MED26, MED8, MEF2A, MEGF10, MEGF9, METAP1, METAP2, MEX3B, MFAP3L, MFSD6, MGA, MID2, MIDEAS, MIER3, MIGA2, MINK1, MIP, MKRN1, MMP14, MOSPD1, MPP7, MTCL1, MTF2, MTMR12, MTMR9, MTPN, MTURN, MYH10, MYO1E, NAA15, NAA50, NAALADL2, NCALD, NCOA2, NEGR1, NEK7, NEXMIF, NFAT5, NFATC2IP, NFIB, NIPAL4, NIPBL, NKAIN2, NLK, NLN, NMT2, NOL4, NOTCH2, NOVA1, NPEPPS, NPTN, NPTXR, NR1D2, NR2C2, NR3C1, NR4A3, NR6A1, NRXN1, NUCKS1, NUDT12, NUDT21, NWD2, OGT, ONECUT2, OSBPL3, OSBPL8, OTUD4, OTULIN, PABIR2, PAFAH1B2, PAK4, PAK5, PALS1, PAM, PAPOLG, PARM1, PAWR, PAX9, PBX1, PBX3, PCDHA1, PCDHA10, PCDHA11, PCDHA12, PCDHA13, PCDHA2, PCDHA3, PCDHA4, PCDHA5, PCDHA6, PCDHA7, PCDHA8, PCDHA9, PCDHAC1, PCDHAC2, PCGF2, PCNP, PCSK1, PDAP1, PDCD6IP, PDE5A, PDGFRA, PEAK1, PGAP1, PHACTR4, PHC3, PHF20L1, PHF3, PHLDA1, PHLPP2, PHOX2B, PHTF2, PI4K2B, PIAS3, PICALM, PIK3R3, PITPNB, PKNOX1, PKNOX2, PKP2, PLAG1, PLAU, PLCL2, PLEKHA3, PLEKHJ1, PLPPR4, PNRC2, POLQ, POM121, POM121C, PPARA, PPFIA1, PPIP5K2, PPM1B, PPP1CB, PPP1R12B, PPP2R5E, PPP3R1, PRAP1, PRDM4, PRIMA1, PRKAG2, PRKCD, PRKCE, PRKG1, PRKN, PRLR, PROSER1, PROX1, PRRC2C, PRTG, PSAP, PTBP2, PTBP3, PTEN, PTPN11, PTPN22, PTPN9, PTPRB, PTPRE, PUM1, QKI, QSER1, RAB11A, RAB11FIP2, RAB8B, RABGEF1, RAD21, RALA, RALGAPB, RAN, RAP1B, RASSF1, RASSF2, RASSF8, RBBP7, RBM22, RBM25, RBM26, RBM47, RCOR1, RECK, RGPD1, RIN2, RLF, RLIG1, RNF145, RNF182, RNF2, RNF34, RNF6, RNF8, RNMT, ROBO2, RPE65, RPS6KA3, RPS6KB1, RSPO2, RUNX1, RYR3, S1PR1, SACM1L, SAMD12, SAMHD1, SCD, SCHIP1, SCOC, SEC24A, SEC24C, SEL1L, SEMA3C, SEMA4C, SEMA4G, SENP1, SERPINE1, SERTAD2, SFR1, SH2B3, SHE, SHOC2, SIK3, SIN3B, SIPA1L2, SIRT1, SIX2, SLA, SLAIN2, SLC10A7, SLC19A2, SLC25A25, SLC25A37, SLC25A4, SLC26A4, SLC2A3, SLC38A2, SLC4A10, SLC7A11, SLC9A6, SLF2, SLITRK1, SMAD7, SMCO1, SNN, SOCS4, SOS1, SOWAHA, SOX5, SOX6, SPAG9, SPECC1L, SPIRE1, SPP1, SPRY4, SRPK2, SRSF7, SS18L1, SSX2IP, ST8SIA4, STC1, STC2, SUDS3, SYNPR, SYT3, TAB3, TADA2B, TAF6L, TANC2, TARDBP, TBC1D1, TBC1D14, TBC1D4, TBCEL, TBL1X, TBL1XR1, TBPL1, TCERG1, TCF7L2, TCL1A, TENT4B, TGFBI, TGFBR1, TGFBRAP1, THRB, TIMP3, TLL1, TM9SF3, TMCC1, TMEM127, TMEM131, TMEM135, TMEM165, TMEM196, TMEM64, TMEM87B, TMEM94, TMF1, TNFAIP1, TNFRSF11B, TNPO1, TNRC6B, TNS3, TOGARAM1, TOM1L1, TOR1AIP2, TOX, TRAK1, TRAK2, TRDMT1, TRERF1, TRIM2, TRIM71, TRPM3, TSC22D2, TULP4, TXNDC12, TXNDC15, UBE2A, UBE2B, UBE3C, UBL3, UBP1, UNC5A, UNC80, USP33, USP42, USP9Y, VCAN, WASL, WDFY3, WDR37, WDR82, WHAMM, WNK1, WSB1, XPO7, XRN1, YTHDC1, YTHDC2, YTHDF2, YTHDF3, YWHAG, ZBTB34, ZBTB4, ZBTB41, ZBTB43, ZC3H6, ZDHHC3, ZDHHC7, ZEB2, ZFAND6, ZFP14, ZFP36L1, ZFP36L2, ZFP82, ZIC2, ZIC3, ZMYND11, ZNF136, ZNF181, ZNF28, ZNF280D, ZNF396, ZNF439, ZNF449, ZNF468, ZNF527, ZNF562, ZNF563, ZNF594, ZNF615, ZNF654, ZNF655, ZNF664, ZNF704, ZNF763, ZNF780B, ZNF800, ZNF814, ZNF83
Column: mmc4.xls-MirnaTargetSupport-Target_name
Caption: target genes by combining miRNA prediction, SILAC-LC-MS/MS, and GeneChip methods (Data S1, S2, and **S3**)  Data S3. The Candidate Targets of miR-181a Predicted by Multiple Softwares

Genes (1822): ABCA7, ABHD11, ABHD18, ABHD3, ABLIM1, ABO, ABTB1, ACAA1, ACADVL, ACAP3, ACAT2, ACE, ACO2, ACOT13, ACOT8, ACP1, ACSF2, ACSF3, ACTN4, ACTR1A, ACTR6, ACTR8, ACYP2, ADAMTS7, ADAT2, ADCY4, ADD3, ADGRD1, ADI1, ADIPOR2, ADK, ADM2, ADRM1, ADSS1, AEBP1, AFTPH, AGAP1, AGBL5, AGER, AGFG2, AGO1, AGO3, AGPAT4, AGRN, AGTPBP1, AHCTF1, AHCYL1, AHI1, AHNAK, AIFM1, AIMP1, AK2, AK4, AKAP17A, AKAP8, AKNAD1, AKR7A2, ALAS2, ALDH18A1, ALDH1L2, ALDH2, ALDH5A1, ALG10, ALG11, ALG12, ALKBH6, ALS2, AMN, AMPD3, ANAPC1, ANAPC4, ANKH, ANKHD1, ANKRD11, ANKRD12, ANKRD17, ANKRD27, ANKRD37, ANKS6, ANKZF1, ANLN, ANP32A, ANXA1, ANXA2R, AP1G2, AP1M1, AP3D1, AP3S2, AP4B1, AP4S1, APBA1, APBB2, APBB3, APC, APLP1, APOOL, ARB2A, ARF3, ARF5, ARFGAP1, ARFGEF2, ARFRP1, ARHGAP10, ARHGAP33, ARHGEF17, ARHGEF40, ARID1A, ARID2, ARL14EP, ARL2BP, ARL5B, ARL6, ARL6IP4, ARL8A, ARL8B, ARMC1, ARMCX6, ARNT, ARPC3, ARPC5, ARPP19, ARRB2, ARRDC4, ARSK, ARVCF, ARX, ASAP3, ASB1, ASB3, ASB7, ASH2L, ASIC2, ASPSCR1, ASTN1, ATAD2, ATAD3B, ATAT1, ATF6, ATG10, ATG101, ATG16L1, ATG16L2, ATG4A, ATP11C, ATP1A1, ATP1A4, ATP23, ATP5F1A, ATP5F1C, ATP5IF1, ATP5MJ, ATP5PO, ATP6AP1, ATP6V1B2, ATRX, ATXN3, AVL9, B2M, B3GAT3, B9D1, BABAM1, BAD, BAMBI, BANP, BBC3, BBIP1, BBLN, BBS9, BCAP31, BCCIP, BCKDHB, BCL10, BCL2L12, BCL2L13, BCL3, BCL6B, BCL9L, BEND7, BET1L, BHLHE40, BICRA, BIN1, BIRC5, BLM, BLOC1S5, BLVRA, BOD1L1, BOLA3, BPHL, BRCA1, BRD1, BRD9, BTK, BTN3A1, BUB1, BUB1B, BUD31, BYSL, BZW2, C1QBP, C1QTNF12, C3, C3orf18, C3orf38, C6orf62, C8G, C9orf78, CA14, CACYBP, CALR, CALY, CANX, CARD18, CARD19, CARD6, CARS1, CASP8AP2, CATSPER1, CAVIN1, CAVIN3, CBFB, CBR4, CBX5, CCDC6, CCDC88A, CCDC88C, CCDC91, CCL24, CCL27, CCNE1, CCNE2, CCNH, CCNT1, CCT6A, CD164, CD300E, CD33, CD58, CD7, CD81, CD99L2, CDC14A, CDC40, CDC42EP4, CDC42SE1, CDC50A, CDCA7, CDCP1, CDH23, CDIPT, CDK4, CDK6, CDK8, CDKN3, CELF6, CELSR2, CELSR3, CENPH, CENPU, CEP290, CEP44, CEP57L1, CERS6, CFAP410, CFAP68, CHAC2, CHCHD1, CHCHD3, CHD1L, CHD2, CHD9, CHFR, CHIC2, CHML, CHMP4A, CHMP5, CHST10, CHTF18, CIAO3, CIAPIN1, CIRSR, CISD1, CIZ1, CKAP2, CKAP5, CLASP1, CLASRP, CLCC1, CLDN7, CLIC1, CLIC4, CLIC5, CLINT1, CLK1, CLK2, CLPTM1, CLPTM1L, CMTR1, CNKSR3, CNOT4, CNPY3, COBL, COG6, COG7, COG8, COL4A2, COL4A5, COL9A3, COMMD4, COMMD5, COMMD8, COPB1, COPG1, COPRS, COPS4, CORO6, COX14, COX5B, COX6B1, COX6B2, COX7C, CPEB1, CPEB4, CPED1, CPNE1, CPNE3, CPSF4, CPSF6, CPSF7, CPT1A, CPTP, CREB3L4, CREBL2, CREBRF, CRIP3, CRIPT, CRLS1, CRTC3, CRY2, CRYBG2, CS, CSNK1G2, CSNK1G3, CSNK2B, CSRNP1, CSRP2, CST5, CSTF2, CTAG2, CTBP1, CTC1, CTCFL, CTDSP1, CTDSP2, CTDSPL, CTF1, CTNNB1, CTNNBL1, CTSD, CTU1, CUL4B, CUL5, CUL9, CXCL16, CXCL2, CYB561, CYB561A3, CYGB, CYP17A1, CYP1A1, CYP2R1, CYP4F8, CYTH1, DAAM1, DAD1, DAPK3, DARS1, DBF4, DBF4B, DBNL, DCAF11, DCAF6, DCP1B, DCTD, DCTN5, DCTN6, DCUN1D1, DDAH2, DDIT4, DDOST, DDX1, DDX10, DDX11, DDX3X, DDX5, DDX52, DDX59, DDX6, DEF6, DELE1, DENND1C, DENND5A, DEPDC1B, DFFA, DHDH, DHFR2, DHPS, DHRS2, DHRS7B, DHX29, DHX36, DHX37, DHX57, DHX58, DHX9, DIAPH3, DIRAS1, DISP2, DLC1, DLG3, DLG5, DLGAP3, DMD, DMWD, DNAJB2, DNAJB4, DNAJC10, DNAJC14, DNAJC19, DNAJC25, DNAL4, DNLZ, DNM2, DNMT3A, DNPEP, DOT1L, DPH3, DPY30, DPYSL4, DRAP1, DRG2, DTNBP1, DTX3L, DUS1L, DUSP10, DUSP15, DUSP21, DUSP23, DUSP4, DUSP5, DUSP9, DUT, DYNC1H1, DYRK2, E2F4, E2F6, EAF1, EBPL, ECI2, ECM1, EDRF1, EEF1A2, EFCAB11, EFNA1, EFNA3, EFNA4, EHBP1, EIF2B1, EIF2B2, EIF2B3, EIF3B, EIF3L, EIF4A3, EIF4E2, EIF5A2, EIF5B, ELL, ELL2, ELMO2, ELMOD2, ELOVL5, ELOVL6, ELOVL7, EME1, EMP2, ENO2, ENSA, ENTPD2, ENTPD4, ENTREP3, ENY2, EPB41, EPC1, EPHX2, EPHX3, EPM2AIP1, EPN1, ERAP1, ERAP2, ERBB2, ERGIC2, ERLIN1, ERLIN2, ERMARD, ERP29, ESCO2, EXOC5, EXOSC1, EXTL3, EYA3, FAM180B, FAM20B, FAM219B, FAM241A, FAM24B, FAM3A, FAN1, FANCM, FASTKD1, FASTKD2, FAU, FBXL15, FBXL20, FBXL8, FBXO17, FBXO21, FBXO24, FBXO46, FBXO6, FCRLB, FDPS, FDX1, FER, FGD1, FGFR1, FICD, FIG4, FIS1, FKBP14, FKBP3, FLNB, FLOT1, FMNL1, FNDC3A, FNIP2, FOXA1, FOXI2, FOXO1, FOXO3, FOXRED2, FRA10AC1, FRAT2, FREY1, FSD1, FTH1, FUBP1, FUCA1, FUNDC2, FURIN, FUT6, FZD5, GAB2, GABARAP, GAD1, GADD45GIP1, GAK, GALK2, GALNS, GALNT10, GALNT7, GAPDH, GAPVD1, GATA1, GATA6, GATAD2B, GATC, GBF1, GCA, GCFC2, GCM1, GEMIN4, GEMIN5, GEMIN6, GEMIN8, GFI1B, GGCX, GGT7, GGTLC1, GIPR, GK, GLB1L2, GLCCI1, GLIS1, GLMP, GMDS, GMPPB, GMPR2, GNA13, GNB5, GNG10, GNPNAT1, GNPTG, GORASP1, GOSR2, GPATCH2, GPBP1, GPD1, GPHN, GPN3, GPR107, GPR119, GPR161, GPX3, GPX5, GRK6, GSK3A, GSPT1, GSR, GSTA4, GSTK1, GSTO1, GSX1, GTPBP1, GULP1, GYG2, GYPA, H1-10, H1-4, H2AJ, H2AZ1, H3C13, H4C15, HADH, HAMP, HAUS7, HBP1, HBZ, HCAR2, HCFC1, HDAC3, HEPACAM2, HES4, HGS, HHLA2, HIF1A, HIGD2A, HIP1R, HIPK1, HJV, HLA-G, HM13, HMGB1, HMGN3, HNRNPA2B1, HNRNPC, HNRNPDL, HNRNPK, HNRNPR, HOMER3, HOMEZ, HOXC8, HPS1, HPS3, HS3ST3A1, HSD17B11, HSD17B12, HSDL2, HSP90AB1, HSPA1L, HSPA4L, HSPA6, HSPB2, HSPH1, HTATSF1, HTR1F, HTT, HYKK, IAPP, ICA1, ICAM4, IDE, IDH3B, IDI1, IFI27, IFI27L1, IFITM2, IFT25, IFT52, IGSF1, IGSF9, IL11RA, IL1RN, IL2RG, IL4I1, IL6ST, ILF2, ILK, IMMP1L, IMMP2L, IMP3, IMPA1, IMPA2, ING2, ING3, INHA, INHBC, INIP, INTS5, IP6K1, IP6K2, IPO9, IPPK, IQGAP1, IRF1, IRF2BP1, IRS2, ISG20L2, ISOC1, ITGB1BP2, ITM2C, ITPKC, JADE3, JAGN1, JARID2, JDP2, JKAMP, JMY, JRKL, JTB, KARS1, KGD4, KIDINS220, KIF11, KIF13B, KIF2C, KIR3DL2, KLF10, KLHL11, KLHL12, KLHL21, KLHL3, KMT2A, KMT5A, KNTC1, KPNA2, KRIT1, KRT17, KRT74, KRTAP10-1, KRTAP10-12, KRTAP10-2, KRTAP10-5, KRTAP10-8, KRTAP3-1, LAMP1, LAMTOR1, LANCL1, LAP3, LAPTM5, LAS1L, LBX2, LDHAL6A, LGALS3BP, LGR4, LHX3, LIMD1, LIPE, LITAF, LMAN1, LMBR1, LMBRD1, LMF2, LMO4, LPAR2, LPCAT3, LPIN2, LRBA, LRFN3, LRFN4, LRIG3, LRP10, LRRC8B, LRRCC1, LSG1, LSM14A, LTBP1, LTBP3, LTO1, LUC7L, LY6E, LYAR, LYPLA2, MAB21L2, MAD1L1, MAFK, MAGEC1, MAK16, MALSU1, MAN2A1, MANEAL, MANF, MAOA, MAP2K4, MAP2K5, MAP2K7, MAP3K10, MAP3K4, MAP4, MAP4K2, MAPK14, MAPK3, MAPRE2, MAPT, MAST1, MAZ, MBLAC1, MBNL2, MBTD1, MBTPS1, MCAT, MCFD2, MCMBP, MCRS1, MCTS1, MDH2, ME2, MED12, MED13L, MED25, MED27, MEFV, MEN1, MEPCE, MESP2, METAP1, METAP1D, METRN, METTL1, METTL14, METTL17, METTL25B, METTL4, METTL8, MFN2, MFSD2A, MFSD8, MGAT2, MGST2, MIB2, MICOS10, MID1IP1, MIDN, MIMS2, MINDY2, MIS18A, MKLN1, MKNK1, MKRN3, MLF1, MLH1, MLLT11, MLLT3, MMD, MOB4, MOCS2, MOG, MOSPD3, MPP1, MR1, MRGBP, MRI1, MROH7, MRPL18, MRPL20, MRPL27, MRPL4, MRPL43, MRPL46, MRPL47, MRPL57, MRPS14, MRPS16, MRPS2, MRPS26, MRPS5, MRRF, MRTO4, MSANTD3, MSH3, MSN, MST1, MTDH, MTERF3, MTF2, MTFP1, MTHFD2, MTMR12, MTMR6, MTPAP, MTRES1, MTRF1L, MUC2, MUC6, MUCL1, MUL1, MVB12A, MXRA8, MYCL, MYH7B, MYO16, MYO19, MYO1F, MYO6, MYO9A, MYOG, N4BP2L2, NAA10, NAA40, NABP1, NADK, NAGK, NANP, NANS, NAPRT, NASP, NAT9, NBPF10, NBPF3, NCAPD2, NCAPH2, NDC1, NDFIP1, NDRG1, NDRG3, NDUFA2, NDUFA3, NDUFAF2, NDUFAF4, NDUFB10, NDUFB9, NDUFS1, NEGR1, NELFCD, NEMF, NF1, NF2, NFIB, NFIL3, NFKBIB, NFKBIL1, NIBAN1, NIBAN2, NIPA2, NIPAL1, NIPBL, NMT2, NOAZFP, NOC2L, NOP14, NOP16, NOP9, NOS3, NPAT, NPIPB15, NPTN, NR2C2AP, NRIP3, NRM, NSD1, NSDHL, NSMCE3, NSUN4, NTPCR, NUDT1, NUDT13, NUFIP2, NUMB, NUP160, NUP37, NUP54, NXPH4, NXT1, NYNRIN, OAT, OBI1, OBSL1, OCIAD1, OGA, OGDHL, OGFR, OGN, OPA3, OPLAH, OPN4, OR2W3, OR4A15, OR6N1, OR7D2, ORAI1, ORC2, ORC5, ORMDL1, OSBP, OSBP2, OSGEP, OSGIN2, OTUD4, OXLD1, OXNAD1, OXR1, P2RY1, P3H1, PABPC1L, PABPC4, PACRG, PACS1, PACS2, PAEP, PAK1, PALM3, PAN3, PANX2, PAPOLA, PARL, PARP16, PARP6, PARPBP, PATE3, PBDC1, PBK, PBLD, PCBD1, PCDH19, PCDHGA8, PCF11, PCID2, PCLAF, PCMTD2, PCNA, PCSK1N, PCSK4, PCSK7, PCYT1A, PDCD10, PDCD11, PDCD6IP, PDE12, PDHB, PDIA4, PDK3, PDLIM5, PDLIM7, PDP1, PDZD11, PELI1, PET100, PEX13, PEX6, PFAS, PGAP2, PGAP6, PGGHG, PGGT1B, PGP, PGS1, PHF14, PHF20L1, PHF5A, PHIP, PHKA2, PHLDA2, PHPT1, PIAS3, PIBF1, PICK1, PIEZO2, PIGH, PIGP, PIGU, PIGZ, PILRA, PILRB, PIM2, PIP4K2C, PITPNB, PITPNM2, PJA1, PKD2L1, PKMYT1, PKN3, PLAAT4, PLAGL2, PLAU, PLCXD1, PLD1, PLEKHF1, PLEKHM1, PLEKHM2, PLK1, PLP2, PLPPR4, PLS1, PLSCR1, PMF1, PMPCA, PNPLA7, PNPLA8, POC1A, POFUT1, POLG, POLR1D, POLR3K, POP4, POU2F1, PPA2, PPFIA1, PPFIA3, PPIC, PPIE, PPIG, PPL, PPM1G, PPM1K, PPME1, PPOX, PPP1CA, PPP1R14C, PPP1R2, PPP1R21, PPP2R1B, PPP2R2D, PPP2R3B, PPP4C, PPP4R1, PPP4R3A, PPP6C, PPP6R3, PPTC7, PRAF2, PRB1, PRC1, PRDM13, PRDM2, PRDM4, PREPL, PREX2, PRICKLE1, PRKCZ, PRKRA, PRKRIP1, PRKX, PRMT2, PRPF31, PRPF38A, PRPSAP2, PRR12, PRR13, PRRC2A, PRRC2B, PRRG1, PSD, PSKH1, PSMB2, PSMC2, PSMC4, PSMD1, PSMD10, PSMD12, PSME1, PTAR1, PTBP3, PTDSS1, PTEN, PTGDR2, PTGR3, PTK2B, PTK7, PTOV1, PTP4A3, PTPN1, PTPRS, PTTG2, PUF60, PUM1, PUM2, PYGB, PYGL, PYGO2, PYM1, QTMAN, RAB11FIP1, RAB11FIP5, RAB1B, RAB26, RAB28, RAB2A, RAB2B, RAB3GAP1, RAB5A, RAB5C, RAB6A, RAB7A, RABEP2, RABGAP1L, RABGGTB, RAD18, RAD23B, RAD51D, RAD54L2, RAD9A, RADIL, RAF1, RAG1, RALA, RALGDS, RAPH1, RASA3, RASGEF1A, RASGRP4, RASL10A, RASSF5, RB1CC1, RBAK, RBBP8, RBCK1, RBM12B, RBM14, RBM22, RBM39, RBM6, RBMS1, RBPJ, RC3H1, RCE1, RDH5, RECQL4, RELL1, REM2, RENBP, REPIN1, REPS1, RETSAT, RFC5, RFNG, RFX5, RFXAP, RGMB, RGS16, RHBDD1, RHNO1, RHOBTB1, RHOBTB3, RHOC, RIC8A, RINT1, RIOK1, RIOX2, RITA1, RNASEK, RNASET2, RNF103, RNF113A, RNF122, RNF123, RNF130, RNF167, RNF207, RNF208, RNF224, RNF41, RNPEPL1, ROBO1, RORB, RPAIN, RPF2, RPIA, RPL11, RPL15, RPL22L1, RPL26, RPL28, RPL32, RPL36, RPL5, RPL6, RPL7, RPS14, RPS18, RPS20, RPS26, RPS27A, RPS3, RPS3A, RPS6KB2, RPUSD2, RRAS, RRM1, RRP12, RRP15, RRP1B, RSAD1, RSBN1, RSBN1L, RTF2, RTN4, RTN4RL2, RTRAF, RUFY2, RUNX1, RUSC2, S100A11, SAAL1, SACK1D, SAMD11, SAMM50, SAR1A, SAT2, SBF2, SBNO2, SCAF8, SCAMP2, SCAMP4, SCARA3, SCGB3A1, SCML2, SDCCAG8, SDHAF1, SEC23A, SEC23B, SEC24B, SEC24C, SEH1L, SELENBP1, SELENOI, SELENON, SELPLG, SEMA3B, SEMA4B, SENP3, SEPHS1, SERINC1, SERINC3, SERPINB1, SERPINI1, SESN1, SETX, SF1, SF3A3, SF3B1, SF3B2, SF3B3, SFPQ, SFXN2, SFXN4, SFXN5, SGF29, SGMS1, SGPL1, SGTA, SH2B3, SH3GL3, SH3GLB1, SH3GLB2, SHB, SHC2, SHOX2, SIAH1, SIKE1, SIL1, SIN3B, SIRT5, SIVA1, SKA1, SKIC2, SKIC3, SLC10A4, SLC11A2, SLC12A4, SLC15A4, SLC17A5, SLC18B1, SLC22A10, SLC24A1, SLC25A11, SLC25A14, SLC25A19, SLC25A22, SLC25A3, SLC25A36, SLC25A38, SLC25A41, SLC25A5, SLC26A1, SLC26A2, SLC27A2, SLC29A1, SLC2A1, SLC30A10, SLC30A3, SLC30A4, SLC30A6, SLC30A7, SLC31A2, SLC33A1, SLC35B2, SLC35D2, SLC35E2B, SLC35H1, SLC38A10, SLC39A10, SLC39A14, SLC39A9, SLC41A1, SLC41A3, SLC43A3, SLC44A1, SLC44A4, SLC50A1, SLC52A2, SLC52A3, SLC5A5, SLC66A2, SLC6A19, SLC6A2, SLC6A9, SLC8A1, SLC9A8, SLC9D1, SLU7, SLX4IP, SMAD2, SMAP2, SMARCA5, SMARCB1, SMC2, SMC3, SMC5, SMC6, SMIM24, SMIM3, SMOX, SMPD1, SMR3A, SMS, SMYD2, SNAI3, SNAPC5, SND1, SNIP1, SNN, SNRNP35, SNRPD3, SNRPG, SNW1, SNX15, SNX25, SOD1, SOHLH2, SORBS1, SORBS3, SORD, SOS1, SOX13, SP110, SP140L, SPA17, SPACA3, SPATA2, SPATC1, SPATC1L, SPATS2, SPCS3, SPECC1, SPIB, SPIN2B, SPOCK2, SPOP, SPR, SPRED2, SPSB3, SPTB, SPTBN1, SPTY2D1, SRA1, SRD5A1, SRGAP2, SRM, SRP19, SRPK1, SRRM2, SRXN1, SSB, SSBP1, SSBP4, SSU72, ST14, ST6GALNAC4, ST6GALNAC6, ST7L, STAMBP, STAT3, STEAP1, STIM2, STK10, STK24, STOM, STOX1, STRADB, STRAP, STRN4, STX17, STX18, STX2, STX4, SUCLA2, SUCO, SUGP1, SURF1, SUSD2, SYAP1, SYNE1, SYNGR2, SYS1, SYTL1, TACC3, TACO1, TADA1, TAF13, TAF1B, TAF1D, TAF6, TAF9, TAL2, TANC1, TANK, TAPT1, TBC1D14, TBC1D2B, TBC1D3B, TBC1D7, TBC1D9, TBCA, TBCC, TBL1XR1, TBL2, TBXAS1, TCF3, TECR, TEPSIN, TERF1, TERF2, TERF2IP, TERT, TEX19, TFE3, TGDS, TGIF2, TGS1, THAP12, THRAP3, THYN1, TIMP1, TIPRL, TJAP1, TLCD3A, TLCD3B, TLE1, TLK2, TLN1, TLN2, TM2D2, TMC5, TMCC3, TMED5, TMEM120B, TMEM126B, TMEM127, TMEM128, TMEM131L, TMEM144, TMEM216, TMEM238, TMEM245, TMEM248, TMEM263, TMEM43, TMEM62, TMEM63B, TMEM64, TMEM79, TMEM80, TMEM88, TMEM8B, TMPO, TMT1A, TMUB2, TNFRSF10B, TNFRSF14, TNIP1, TNK2, TNRC6A, TNRC6B, TOMM7, TOP1MT, TOP2B, TOR1A, TPCN2, TPK1, TPM4, TPRA1, TPT1, TRAF2, TRAF5, TRAPPC1, TRIM25, TRIM47, TRIM7, TRIP12, TRIT1, TRMT61B, TRPC3, TRPC6, TSG101, TSPYL4, TSPYL5, TSR2, TTBK2, TTC13, TTC19, TTC28, TTC32, TTF1, TTLL12, TUBA8, TULP3, TULP4, TXNDC9, TXNL4B, TXNRD1, TXNRD2, TYK2, TYROBP, TYW1B, TYW3, UBA1, UBB, UBE2E3, UBE2F, UBE2J2, UBE2L3, UBE2L6, UBE2T, UBE2V1, UBE2W, UBE4B, UBL4A, UBN1, UBP1, UBR3, UBXN1, UBXN6, UCK1, UCKL1, UFM1, UHMK1, UIMC1, ULBP1, ULBP2, ULK3, UMPS, UNC5CL, UNG, UNK, UPF3A, UQCRC1, UQCRC2, UQCRQ, USP15, USP17L2, USP21, USP35, USP37, USP42, USP6NL, USP8, UTP11, UTP18, UXS1, VCX2, VIRMA, VKORC1L1, VMA21, VMAC, VPS13A, VPS26B, VPS29, VPS37A, VPS52, VPS8, VRK1, VSX1, VWA7, VWCE, WAC, WASHC4, WBP1, WBP1L, WBP2, WDHD1, WDR11, WDR12, WDR18, WDR19, WDR26, WDR36, WDR43, WDR44, WDR45, WDR75, WDR77, WNK1, WNK4, XG, XK, XPO5, XRCC2, XXYLT1, YBEY, YIF1B, YIPF3, YME1L1, ZBTB16, ZBTB21, ZBTB22, ZBTB35, ZBTB43, ZBTB44, ZBTB45, ZBTB48, ZBTB7A, ZCRB1, ZCWPW1, ZDHHC17, ZDHHC2, ZDHHC21, ZDHHC24, ZDHHC5, ZEB2, ZFAND2B, ZFAND6, ZFHX4, ZFP36L1, ZFP41, ZFP69, ZFP91, ZFYVE16, ZFYVE27, ZGPAT, ZKSCAN4, ZMYM5, ZNF138, ZNF141, ZNF148, ZNF189, ZNF19, ZNF2, ZNF200, ZNF217, ZNF22, ZNF232, ZNF254, ZNF257, ZNF266, ZNF30, ZNF300, ZNF333, ZNF33A, ZNF345, ZNF385A, ZNF397, ZNF398, ZNF444, ZNF449, ZNF451, ZNF473, ZNF511, ZNF514, ZNF519, ZNF524, ZNF529, ZNF551, ZNF558, ZNF57, ZNF586, ZNF596, ZNF598, ZNF609, ZNF618, ZNF622, ZNF626, ZNF638, ZNF655, ZNF667, ZNF670, ZNF676, ZNF695, ZNF706, ZNF711, ZNF74, ZNF782, ZNF783, ZNF787, ZNF8, ZNF823, ZNF84, ZNF844, ZNF85, ZNG1E, ZRANB3, ZSCAN21, ZSWIM3, ZZZ3
Column: mmc3.xls-181_vs_SCR_Differential_Data-General_gene_information
Caption: candidate miR-181a target genes by combining miRNA prediction, SILAC-LC-MS/MS, and GeneChip methods (Data S1, **S2**)  Data S2. mRNA Downregulated by Transfection with miR-181a Mimic as Detected by Genechip

Paper: PMC6393709
